Paper: PMC7131892 (part 211 of 222)
Gene lists read by software from the paper's tables and supplementary files (Rummagene). Names were converted to human gene symbols, whatever the organism studied; row order is not kept.

Column: NIHMS1554664-supplement-Sup_DataSet_6.xlsx-GO_Astro_PD-Unnamed_422
Genes (6): CCDC125, CHTF8, KRT1, PTPN1, RACK1, UVRAG

Column: NIHMS1554664-supplement-Sup_DataSet_6.xlsx-GO_Astro_PD-Unnamed_423
Genes (6): AKT1S1, CD300A, LRRC19, MAP2K1, NTRK1, SLC30A10

Column: NIHMS1554664-supplement-Sup_DataSet_6.xlsx-GO_Astro_PD-Unnamed_424
Genes (6): ALKAL1, DUSP8, GHDC, IRS1, LRRC3C, STK39

Column: NIHMS1554664-supplement-Sup_DataSet_6.xlsx-GO_Astro_PD-Unnamed_425
Genes (6): CALM1, FTH1, IPO7, ROR2, SOCS3, SRC

Column: NIHMS1554664-supplement-Sup_DataSet_6.xlsx-GO_Astro_PD-Unnamed_426
Genes (6): BATF2, C5AR1, CIB1, MAP3K3, NUP62, PARM1

Column: NIHMS1554664-supplement-Sup_DataSet_6.xlsx-GO_Astro_PD-Unnamed_427
Genes (6): AFAP1L2, CEP43, FLRT2, IPO7, MAP3K5, PAFAH1B2

Column: NIHMS1554664-supplement-Sup_DataSet_6.xlsx-GO_Astro_PD-Unnamed_428
Genes (6): EFNA1, NPY2R, NUP62, PDGFA, RBPJ, SYNJ2BP

Column: NIHMS1554664-supplement-Sup_DataSet_6.xlsx-GO_Astro_PD-Unnamed_429
Genes (6): ADRB2, CX3CR1, ELANE, GP1BA, TCL1B, WEE2

Column: NIHMS1554664-supplement-Sup_DataSet_6.xlsx-GO_Astro_PD-Unnamed_430
Genes (6): CEBPA, ITGA1, P2RY12, PSAP, RAB31, SOCS1

Column: NIHMS1554664-supplement-Sup_DataSet_6.xlsx-GO_Astro_PD-Unnamed_431
Genes (6): ADAM9, LPAR1, LYN, PRKN, PTK2, WEE2

Column: NIHMS1554664-supplement-Sup_DataSet_6.xlsx-GO_Astro_PD-Unnamed_432
Genes (5): CCNL2, HGS, NTRK1, TNIP2, ZEB2

Column: NIHMS1554664-supplement-Sup_DataSet_6.xlsx-GO_Astro_PD-Unnamed_433
Genes (5): LGALS9, ROBO1, STK39, TIPE1, UBA52

Column: NIHMS1554664-supplement-Sup_DataSet_6.xlsx-GO_Astro_PD-Unnamed_434
Genes (5): IL13, IRGM, MAP3K2, MAP3K3, MUC1

Column: NIHMS1554664-supplement-Sup_DataSet_6.xlsx-GO_Astro_PD-Unnamed_435
Genes (5): CDK1, PJA2, RAB24, RTN4RL1, TLR9

Column: NIHMS1554664-supplement-Sup_DataSet_6.xlsx-GO_Astro_PD-Unnamed_436
Genes (5): ITGA1, MIF, PGM2, RASA3, UBB

Column: NIHMS1554664-supplement-Sup_DataSet_6.xlsx-GO_Astro_PD-Unnamed_437
Genes (5): ADORA2B, CRIPTO, NDUFA13, PHB2, RNASE2

Column: NIHMS1554664-supplement-Sup_DataSet_6.xlsx-GO_Astro_PD-Unnamed_438
Genes (5): AIDA, RNASE3, UBA52, UBE2V1, ZNF16

Column: NIHMS1554664-supplement-Sup_DataSet_6.xlsx-GO_Astro_PD-Unnamed_439
Genes (5): AKAP13, CEBPA, PTAFR, TLR9, TRDN

Column: NIHMS1554664-supplement-Sup_DataSet_6.xlsx-GO_Astro_PD-Unnamed_440
Genes (5): CXCL8, LYN, MIF, NF2, PLA2G1B

Column: NIHMS1554664-supplement-Sup_DataSet_6.xlsx-GO_Astro_PD-Unnamed_441
Genes (5): AGPAT2, C1QL4, CRIPTO, GH1, PDGFD

Column: NIHMS1554664-supplement-Sup_DataSet_6.xlsx-GO_Astro_PD-Unnamed_442
Genes (5): ARHGAP8, FPR2, ITGAM, RTN4RL2, STRADA

Column: NIHMS1554664-supplement-Sup_DataSet_6.xlsx-GO_Astro_PD-Unnamed_443
Genes (5): FPR1, GUSB, S1PR2, SPRY4, UBE2V1

Column: NIHMS1554664-supplement-Sup_DataSet_6.xlsx-GO_Astro_MS-intersection
Genes (218): ABCA7, ABCB11, ABCC8, ABHD5, ACOT7, ADRB1, AGK, AKR1B1, ALS2, ANKIB1, APPBP2, ASPM, ATP1A2, BAD, BID, BIRC3, BMPR1A, BRCA1, CACNA1G, CACNA2D2, CACNG3, CALCR, CASP10, CASR, CCT4, CD6, CD74, CDC27, CDC42, CDH1, CENPQ, CFH, CFLAR, CFTR, CHDH, CLEC16A, COPZ2, CPB2, CRKL, CRLF1, CRY1, CST3, CST4, CUL7, CX3CL1, CYP26B1, CYP27B1, CYP51A1, DHX33, DNAH9, DOK5, DPM1, DSP, DVL2, EDEM2, EEF1A2, EHD2, EIF2AK2, ELAVL1, ENPP4, EPB41L2, ERCC1, ESR1, EZR, FAP, FAS, FGF10, FGR, FMO1, FOXJ2, FYN, GALC, GALNT18, GCFC2, GCLC, GDI2, GOPC, GPRC5A, GTF2IRD1, GUCA2B, HDAC7, HERPUD1, HOXA11, HSP90AA1, HSPA5, HSPB6, IBTK, IFNG, IGF1, IL20RA, IPO5, ITGA3, ITGAL, KDM1A, KDM5A, KRIT1, LAG3, LAP3, LARS2, LTF, LXN, LYPLA2, M6PR, MACROH2A2, MAD1L1, MAG, MAN2B2, MAP3K10, MAPK1, MAPK3, MAPK8IP2, MARK4, MCUB, MED24, MED26, METTL1, MKS1, MNAT1, MPO, MRE11, MRI1, MRPL51, MSR1, MVP, MYLK2, MYOM2, NCAPD2, NCKAP1, NCR2, NDUFAB1, NDUFAF7, NFYA, NOS2, NR1H3, NR1H4, NRP1, OBP2A, ODC1, OXT, PABPC1, PAF1, PAFAH1B1, PAX6, PAX7, PDE4C, PEX7, PGLYRP1, PHGDH, PICALM, PIK3C2A, POFUT1, POLR2B, POLR2J, POU2F2, PRDM1, PRDM6, PRKAR2B, PRKCZ, PRM2, PTBP1, PTPRC, PUM2, RB1CC1, REV3L, ROCK1, SART3, SCIN, SEC62, SEMA3C, SEMA3F, SGTA, SH2D2A, SIRT2, SLC11A1, SLC12A2, SLC22A16, SLC30A4, SLC7A2, SMC1B, SMG6, SNRNP40, SOAT1, SOX8, SPEN, SPI1, SPRTN, SREBF1, ST6GALNAC2, STRAP, STXBP2, SUN2, TAC1, TBX5, TFAP2B, TFRC, TGFBR3, TNC, TNFRSF1A, TNFRSF1B, TNK2, TNRC6A, TP63, TP73, TRAF3IP2, UGGT2, UPP2, USH1C, USP2, UTP18, VAMP3, VCL, VDR, VPS50, WIPI1, ZFYVE26, ZMYND10, ZPBP, ZRANB1

Column: NIHMS1554664-supplement-Sup_DataSet_6.xlsx-GO_Astro_MS-Unnamed_9
Genes (274): ABCA7, ABCC2, ABCC9, ACD, ACVR1, ADAMTS2, ADRB1, AGA, AGK, AGMAT, AGO2, AKAP8L, ALDH3A2, ANKIB1, AP3D1, APBA3, AQR, ARFGEF1, ATP1A2, B4GALNT1, BAX, BAZ1B, BCAR1, BIRC2, BIRC3, BRAF, BRCA1, C8B, CACNA1G, CACNG4, CALCR, CAMSAP3, CASP8, CCL26, CCNT2, CD209, CD4, CD74, CDC14A, CDC27, CDC7, CDH1, CDH10, CELSR1, CENPO, CFLAR, CFTR, CHDH, CNGB1, COPZ2, COQ9, CORO1A, CPT1A, CSK, CTNNA1, CTNS, CTSC, CUL3, CX3CL1, CYBA, CYP26B1, CYP27B1, CYP51A1, DNAH5, DNM2, DRD4, DSP, DVL2, EIF2AK2, ELAVL1, ELOVL5, ENTPD2, EPB41L5, EPN1, ERBB3, ERCC1, EZR, F7, FARP2, FBXO31, FETUB, FGF10, FGF22, FGFR3, FOLH1, FOXF1, FOXN3, FTL, FUT8, FUT9, FUZ, FYN, GAR1, GCFC2, GIPR, GOLGA3, GOPC, GPRC5A, GSPT1, GUCY1B1, HDAC4, HECW1, HERPUD1, HES1, HIF1A, HOXA11, HSP90AA1, HSPA5, HSPB6, HYAL2, IBTK, ICA1, IDE, IFNA6, IFRD1, IFT88, IGF1, IL1R2, IL20RA, IL4R, IL6, INPP4A, ITGA3, ITGAL, KCNG1, KDM1A, KDM2B, KDM7A, KIF22, KIF3A, KLF2, KMT2A, LASP1, LIG3, LRIF1, LRP6, LYZ, M6PR, MAPK1, MAPK3, MARK4, MASP2, MAVS, MBD3, MED17, MED26, MKS1, MLH1, MNAT1, MRE11, MRPL18, MVP, MYBPC2, NAPA, NAV3, NCAPG, NCOA1, NDUFAB1, NOA1, NR1H3, NR1H4, NRP1, NRXN3, NSF, NUDCD3, OPRK1, OR5C1, OXT, P2RX1, P2RX3, PAFAH1B1, PAX6, PAX7, PDE10A, PDE4A, PDE4C, PDE4D, PDK4, PFKFB2, PFN2, PHGDH, PIGQ, PLEK, PMS2, PNPLA6, POLB, POLDIP2, POLR2B, PPIL2, PPP1R12A, PRDM1, PRDM6, PRKAR2B, PRKCZ, PRMT5, PRPF19, PSMA6, PTBP1, PTK2B, PTPRC, PVR, PYCARD, PYGM, RAB3A, RALA, RAPGEF3, RASGRF1, RECQL, RNF19A, RNF216, RNF4, RPS6KA2, RSF1, RTN4R, SARM1, SARS1, SERINC5, SERPINE1, SH2D2A, SH3BP1, SLC12A2, SLC12A3, SLC25A3, SLC39A14, SLC4A7, SLCO1A2, SNRPA, SNX1, SOAT1, SPAST, SPATA7, SPO11, SPRTN, SREBF1, ST3GAL1, STRAP, SYNE2, TAC1, TAOK2, TBPL1, TCP1, TFAP2B, TFAP4, TFRC, TGFB2, TIMM21, TM9SF4, TMED2, TNFRSF12A, TNFRSF1A, TNRC6C, TP63, TRAF2, TRPM3, TUT7, UGGT1, UGGT2, UNC13D, USH2A, USP13, USP2, USP28, VAMP3, VCL, VDR, VIM, VMP1, VPS41, WDR37, WNT8B, ZMYND10, ZNF207, ZPBP, ZRANB1

Column: NIHMS1554664-supplement-Sup_DataSet_6.xlsx-GO_Astro_MS-Unnamed_10
Genes (314): ABCB11, ABCB5, ACSM3, ACTB, ACTR5, ACVR1, AGK, AGO2, AIFM2, AKR1B1, AKR1C2, ALG10, ANLN, AOC1, AP5M1, APAF1, AQP6, ARHGAP44, ARSA, ATP1B3, ATXN3, B4GALNT3, BAD, BAMBI, BAZ1B, BCL10, BID, BIRC2, BIRC3, BRAF, BRDT, C6, CACNA1S, CACNA2D2, CACNG4, CASR, CBARP, CCL22, CCL26, CCM2L, CCNK, CCNT2, CCR2, CCT7, CD44, CD6, CD74, CD79B, CDC42, CDH17, CDK5RAP3, CENPM, CENPQ, CEP76, CERK, CLASP1, CLSPN, CNGB1, CNOT1, CNOT12, COBL, COPZ2, COQ10B, CORO1A, CPA1, CPB2, CRKL, CTNNA1, CTNS, CTSH, CTTN, CX3CL1, CXCL2, CYBA, DAZL, DBH, DBNDD1, DCAF1, DDX11, DDX6, DERL3, DIAPH1, DICER1, DMGDH, DNAJC11, DNMT3B, DRD4, DSG2, DVL2, DYNC1I1, ENG, EPHX2, ERBB3, ESR1, EZR, FAP, FAS, FBXO31, FBXO7, FCN1, FETUB, FGF10, FGF23, FGF4, FGFR3, FGG, FLT4, FMO1, FOXC1, FOXF1, FOXO1, FOXP1, FUS, FUT2, FYN, GABARAPL2, GALM, GNB5, GRHL2, HECW1, HEXB, HHATL, HIF1A, HOXB3, HSP90AA1, HSPA5, IBTK, IFNA8, IFRD1, IFT20, IFT57, IFT88, IL12RB1, IL2, IL6, INTS13, ITGA2B, ITGA3, ITGA8, KARS1, KCNG1, KCNJ2, KCNQ1, KDM2B, KDM4A, KDM7A, KEAP1, KLF2, LRP6, LTBP1, LTF, MAN2B2, MAP4, MAPK3, MBD3, MCOLN1, ME2, MED29, MKS1, MMP2, MRPL3, MSH4, MTIF3, MVP, MYH13, MYLIP, MYO15A, MYOM1, MYOM2, NCAPD2, NCAPH, NDUFAB1, NEDD4, NEDD4L, NGF, NOP58, NR1H4, NR2E1, NRP1, NSF, NTSR1, OR8K1, OS9, OSBPL7, OSBPL8, P2RX1, P2RX3, PAFAH1B1, PAX6, PCSK5, PDE10A, PDE4D, PDS5B, PEX7, PHOX2B, PIF1, PIGK, PIH1D1, PIK3CB, PKD1, PLA2G3, PLAU, PNPLA6, POLD1, POLR2B, POLR3B, POU2F2, PPP1R12A, PPP2R5A, PPP2R5B, PRDM1, PRDM16, PRDM6, PRKAA1, PRKCZ, PSEN1, PTBP1, PTGES3, PTK2B, PTPN3, PTPRC, PYCARD, RAB27A, RAB27B, RAB3A, RAB7A, RAD51, RALA, RDX, RELA, RFX3, RHOA, RIMS1, RLF, RNF216, RNF4, ROCK1, RPGRIP1L, RPS6KA2, SCARB1, SCFD1, SCMH1, SEC23A, SEL1L, SFRP1, SH3BP1, SH3GL2, SIRT2, SIX4, SLC10A1, SLC11A2, SLC12A1, SLC30A3, SLC44A1, SLC7A8, SLC9A1, SMARCB1, SNRNP40, SNX5, SOAT1, SOS1, SOX8, SOX9, SPACA1, SPATA7, SPR, SREBF1, SRI, SRR, SRRT, SRSF6, ST3GAL5, ST6GALNAC2, ST7L, STARD13, STARD3NL, STK11, STMN4, TAB1, TAC1, TAF2, TBPL1, TEAD2, TFCP2L1, TGFBR3, THSD7A, TIMM13, TNFRSF1A, TNFSF14, TNIP3, TNRC6A, TNRC6C, TP63, TRAF4, TRAPPC6A, TRPM3, TSG101, TXK, UBE3D, UNC13D, USH2A, USP28, VASP, VAX2, VDR, VTA1, WDR62, WNT11, XAB2, XRN1, YBX2, YBX3, ZNF541, ZRANB1

Column: NIHMS1554664-supplement-Sup_DataSet_6.xlsx-GO_Astro_MS-Unnamed_11
Genes (311): AANAT, ABCB5, ABCD3, ACOX1, ACR, ACTB, ACTN4, ACVR1B, ACVR2B, ADAR, AGXT, AKAP8L, AKR1B1, AKR7A2, ALDOA, ALMS1, ANLN, AP1M1, AP2B1, AP3D1, APBA2, APLNR, ARHGAP44, ARSA, ATP1A2, ATP2C1, BAZ2A, BBOF1, BCAR1, BCL10, BCL6, BHMT, BID, BIRC2, BIRC3, BMPR1A, BRAF, C8B, CALCA, CASP3, CASP9, CAV1, CCL17, CCL22, CCL26, CCND3, CCNT2, CCT7, CD37, CD40, CD44, CD74, CD79B, CDC27, CDK4, CDK5RAP1, CDKL3, CEACAM1, CENPT, CEP152, CHD1, CHERP, CHRM3, CHRNB2, CLCN6, CNOT1, CNOT4, COG4, COIL, COL16A1, COPZ2, COQ8B, CORO1A, CPB2, CPD, CREB1, CRH, CST4, CX3CL1, CYBA, CYP24A1, CYP26B1, DCN, DERL2, DGAT2, DKKL1, DLG1, DLX3, DNAJA2, DNAJC11, DNM1L, DNM2, DPYSL3, DRD4, DSG2, EDEM2, EEF1AKMT3, EPN2, ESR1, ETS1, EXOC5, EZR, FAS, FGB, FGF10, FGF20, FGF22, FGFR1, FGFR3, FGG, FLT3, FOXJ2, FOXO1, FSCN1, FUT7, FUT8, GALM, GALNT2, GFI1, GLI3, GLS, GNAO1, GTF3C4, GYG1, HCN2, HES1, HOXA5, HOXB5, HOXC8, HRC, HSP90AA1, HSP90AB1, HTR2A, IARS2, IDE, IL17RB, IL2, IL23A, ITGA2B, ITGA3, ITGB5, JAG1, JMJD6, KAT2A, KCNH2, KCNQ1, KDM3A, KDM4A, KDM4C, KDM5A, KIF3A, KIFAP3, LDLR, LIF, LIMS2, LMCD1, LYZL1, MAG, MAP2, MAP3K10, MAP3K11, MAP4, MAPK1, MAPK3, MARK4, MCCC1, MCOLN3, MED15, MED24, MEF2C, MLH1, MMP11, MRE11, MRPL19, MSH2, MYH7, MYO3B, MYRF, NBN, NCBP3, NEDD4, NFE2L1, NFKBIA, NOD1, NOP53, NR1H2, NR1H3, NTSR1, NUMBL, OBSL1, OR5M9, OSBPL7, OSBPL8, P2RX3, PAFAH1B1, PAX6, PCM1, PCSK5, PDE4D, PDE5A, PDGFB, PDK4, PFN1, PGLYRP1, PHACTR3, PHF23, PICALM, PIK3CB, PLA2G3, PLEK, PLEKHG6, PLEKHM2, POGZ, POLN, POLR2B, PPP2R5A, PPP2R5B, PRDM16, PRDX5, PRKAA1, PRKCZ, PRM2, PRSS21, PSEN1, PTK2B, PTPRC, PYCARD, RAB38, RAD18, RAPGEF3, RARA, RBM22, REL, RELA, RFXANK, RIMS4, RIOK2, RNF114, RNF126, RNF19A, SALL1, SEC63, SEMA3A, SEMA3G, SFRP1, SH3BP1, SHQ1, SLC11A1, SLC13A1, SLC1A2, SLC30A3, SLC39A11, SLC4A7, SLC6A4, SLCO1B3, SMARCD3, SMCR8, SMG7, SMPD3, SNRPA, SNX5, SPAG5, SPATA7, SPI1, SPO11, SPR, SPTB, SPTBN4, ST6GAL1, ST6GALNAC5, STAT6, STK17B, STMN2, SUN1, SYNE2, TAF4, TBC1D20, TF, TFAP2B, TGFBR3, TLCD3B, TNFRSF1B, TNFSF14, TOMM22, TP63, TPR, TSFM, TSG101, U2AF2, UBE3D, UGGT1, UGGT2, UPF1, UPK3A, USH1C, USP2, VAPA, VDR, VPS41, WHRN, WIPI1, WNT2, XBP1, XRN1, YBX1, YBX3, YIPF1, ZBTB17, ZDHHC6, ZNF207, ZP2

Column: NIHMS1554664-supplement-Sup_DataSet_6.xlsx-GO_Astro_MS-Unnamed_12
Genes (322): AACS, AARS1, ABCC8, ACADVL, ACOXL, ACSM3, ACTN1, ACVR1, ACVR1C, ADIPOR2, AGO2, AHNAK, AKR1B1, ALOX12B, ALX4, APOE, AQP8, ARSA, ATG2B, ATG5, ATP8B1, BCL10, BIRC2, BMP4, BPIFB2, BRCA1, BRINP1, BTG2, C6, CACNB1, CAMSAP3, CASP3, CASP8, CASR, CCDC124, CCL17, CCL26, CCL7, CCR5, CCT8, CD27, CD44, CD74, CD84, CD9, CDC42, CDH3, CDK4, CDK6, CFHR2, CHERP, CHGA, CHIA, CHRNA2, COBL, COL11A1, COL1A1, CORO1A, CPE, CPT1C, CREB3L1, CRH, CRY1, CTDP1, CTSC, CTTNBP2, CXCL12, CYP27B1, CYP2R1, CYP46A1, CYTH3, DCAF1, DDC, DDX6, DERL3, DHX33, DHX8, DLG1, DNAAF11, DNM2, EDEM2, EFNB2, ENG, EPHX2, EPN2, EPPIN, EPS15, ESR1, ETS1, EXTL2, EZR, FBXL3, FGB, FGF10, FGF22, FGF23, FGF4, FGF8, FGFR1, FN1, FOXF1, FOXO1, FOXP1, FUS, FZD7, FZR1, GALNT2, GATA3, GLB1, GLI2, GOLGA5, GOPC, GRIK2, GSK3A, HCN2, HDAC4, HEXB, HEY2, HHAT, HIPK2, HMMR, HOXA1, HOXB1, HRH2, HSD17B2, HSPA5, HTR2A, HYDIN, ICAM1, ID2, IFNGR1, IGF1, IL12B, IL13, IL1R2, IL4R, IL6, ILDR1, ITGB3, JADE2, JMJD6, KCNH2, KDM1A, KDM2B, KDM3A, KDM5A, KIF11, KIF13A, KIF14, KIF22, KIF3A, KLF2, KPNB1, KPTN, LAMA5, LIG4, LMAN1, LPL, LTF, MAN1B1, MAP3K5, MAPK1, MAPK3, MAPK8IP2, MAPKAPK3, MCUR1, MED13, MED26, MEF2C, MGST1, MLXIPL, MMP9, MSH2, MSH4, MSR1, MTRFR, MYO15A, NAF1, NCAPD2, NCOA1, NDUFA9, NECTIN1, NET1, NNT, NOP53, NOTCH1, NR1H2, NR2E1, NR3C1, NTRK1, OIP5, OR14K1, OSBPL7, P2RX3, PAFAH1B1, PARP9, PCM1, PCSK6, PDE4D, PDE5A, PDE6C, PDE7B, PDGFB, PDIA4, PHGDH, PICALM, PICK1, PIH1D1, PIK3CB, PKD2, PKN2, PKP2, PLA2G15, PLCG1, PLEKHG6, PNPLA5, POFUT2, POGLUT3, POLN, POLR2B, POLR2E, POU2F2, PPARG, PPARGC1A, PPP2R3A, PPT1, PRDM16, PRDX5, PRM1, PROM1, PSEN1, PTK2B, PTK7, PTPRC, PUM2, PWP1, PYCARD, PYGL, QPRT, RAD21, RALA, RAPGEF4, RAPSN, RDX, RELA, REM1, REST, RHAG, RHEB, RIPK2, RNF144B, ROCK1, ROGDI, RSF1, RTN4R, SAMM50, SCN1B, SERPINE1, SF3B2, SFRP1, SGIP1, SGTA, SHMT1, SIKE1, SLC10A2, SLC11A1, SLC26A5, SLC30A4, SLC35H1, SLC39A8, SLC41A1, SLC5A5, SLC7A5, SLC9A3, SMCR8, SNRPB, SNRPD3, SNX6, SNX8, SOCS1, SPACA1, SRRT, STX1B, SUMO1, TAC1, TACR1, TAL1, TBX5, TCF15, TEAD2, TFAP2B, TIMM9, TMEM115, TMEM43, TNFAIP3, TNFRSF1B, TNFRSF9, TOP2A, TP63, TRIP4, TRPA1, TSG101, TUBB4A, TUT7, TYROBP, UBE3C, UFD1, UGGT1, USH2A, USP2, USP28, VTA1, WASF3, WBP11, WDR3, WNT3, WNT5A, XBP1, XYLT1, ZNF205, ZNF207, ZP2

Column: NIHMS1554664-supplement-Sup_DataSet_6.xlsx-GO_Astro_MS-Unnamed_13
Genes (329): AASS, ABCA2, ABCB4, ACHE, ACSS2, ACTN1, ACTN4, ACVR1C, ADARB1, AGO2, AKR1C2, AP1M1, APAF1, AQP9, ARHGEF7, ASPA, ATAD5, ATG2B, ATG5, ATP1A2, ATP1A3, ATP6V1A, B3GALNT2, B3GLCT, B4GALNT2, BCL10, BID, BMP2, CACNA1G, CACNG2, CACNG4, CALB1, CALCA, CAMK2G, CAMSAP3, CANX, CAV1, CBLC, CCL7, CCL8, CCM2, CCND2, CCNK, CCT3, CCT4, CCT8, CD209, CD27, CD36, CD4, CD44, CD58, CD59, CD74, CD9, CDC25B, CDK4, CDK5RAP3, CDKN1B, CEACAM7, CENPA, CFHR2, CHD1, CHRNB2, CIC, CLDN7, CLEC4M, CLTCL1, CNOT1, CNR1, COG6, COPS5, CPPED1, CPZ, CRY2, CST3, CST6, CTDNEP1, CTNS, CUL1, CUL3, CXCL12, CXXC1, CYBA, CYP27B1, DCAF1, DCN, DCTN2, DCUN1D2, DDX11, DHRS4, DIAPH1, DMC1, DNAJB11, DNAJB9, DNM2, DNMT3B, DPYSL3, EARS2, EGR2, EHD2, EIF2D, EMILIN2, EPHA4, ESR1, ESRRB, ETS2, EVC, EZR, FBXO7, FGF1, FGF22, FGF4, FGFR1, FGG, FKBP1B, FLT3, FOSL1, FOXC1, FSCN1, FSTL4, FURIN, FUT7, FYN, GALNT18, GLG1, GLI3, GLRA1, GRHL2, GSTO2, HDAC4, HDC, HEY2, HNF4A, HOXB1, HRG, HSD17B14, HSF2, HSP90AA1, HYAL2, IBSP, ICAM1, IFNA21, IL10, IL12RB2, IL6, ITGB3, ITIH4, JPH4, KAT5, KDM2B, KDM5A, KIF3A, KIF5A, KLF2, KPNA1, LACRT, LAMB1, LCP1, LIPG, LMX1B, LRP6, LYG1, MACF1, MAPK1, MAPK3, MAPRE3, MCOLN3, MDFI, MEF2C, MNAT1, MPC1, MRPL24, MSMO1, MYLIP, MYO3B, MYOT, NAF1, NAPA, NAT10, NCAPG2, NCAPH, NDFIP2, NDUFAB1, NFATC2, NFKB2, NFKBIA, NOD1, NOP14, NOP2, NOTCH3, NPHP3, NR1D2, NR3C1, NR5A2, NRP1, NSD2, NUP160, OR8J3, OXCT1, P2RX3, PAFAH1B1, PARP3, PAX4, PAXX, PCDHB6, PDE3A, PDE4D, PDE6C, PDE7B, PDK2, PDPN, PFKFB2, PICALM, PICK1, PIK3C2A, PIK3CA, PKD2, PLEK, POLQ, POLR2F, POU2F2, PPARG, PPARGC1A, PPP2R1A, PPP2R2C, PPP2R5B, PPP3CB, PRKAA1, PRKACA, PRKAR1A, PSEN1, PTK2B, PTK7, PUS10, PVR, PYCARD, PYGL, RAB1A, RAB7A, RABGAP1, RAC2, RAD18, RAD21L1, RANBP9, RAPGEF2, RASGRF1, RELA, RFX3, RIMS4, RLF, RNF216, RPL3, RPL5, SCARB1, SCMH1, SEC61A1, SELENOK, SEMA3G, SEMG2, SEPHS2, SERPINE1, SF3A1, SHH, SHMT1, SLC12A2, SLC24A1, SLC27A5, SLC39A11, SLC39A14, SLC39A5, SLC5A7, SLC6A4, SLCO1B1, SMARCD1, SMCR8, SMO, SNU13, SNX19, SNX27, SNX9, SOCS1, SOCS2, SP100, SP3, ST3GAL6, ST6GAL1, STAG3, SYT7, TAF2, TANC1, TBC1D23, TBPL1, TBX15, TBX5, TCOF1, TGFB1, TGFBR3, THBD, TIMM44, TIMM9, TMED2, TNC, TNFRSF1A, TNFRSF1B, TNFRSF9, TOP3A, TP53INP2, TP63, TPO, TRPA1, TRPC4AP, TRPV4, TSG101, UGGT2, USP14, VDAC3, VDR, VPS29, WHRN, WNT3, XAB2, XBP1, ZBTB1, ZFAND6, ZFP36L1, ZMYND8, ZNF207, ZNRF3

Column: NIHMS1554664-supplement-Sup_DataSet_6.xlsx-GO_Astro_MS-Unnamed_14
Genes (319): AANAT, ABCA1, ABCC8, ACHE, ACOX1, ACVR1C, ACVR2A, ACVRL1, ADORA1, ADRA1A, AKAP6, AKR1B1, ALKBH5, AP3D1, ATP13A1, ATP1A1, ATXN1, AZIN2, B4GALNT2, B4GALT2, B9D1, BAMBI, BCAR1, BCL10, BCL3, BIRC2, BMP2, BRCA1, C12orf57, C1QBP, CACNG1, CACNG5, CAMK2G, CAMSAP3, CAPN1, CASP3, CAT, CBARP, CBL, CBX8, CCDC40, CCL1, CCL2, CCL8, CCNB1IP1, CCR2, CCR9, CCT3, CD2, CD28, CD44, CD74, CD86, CDC14A, CDCA7L, CDHR2, CDK4, CDKL1, CENPL, CENPQ, CIAPIN1, CIITA, CNGB1, CNOT1, CNOT12, COG3, CORO1A, CORO1C, COX17, CPN1, CREB3L3, CRH, CSNK2A1, CTSH, CUL3, CXCL12, CXCL2, CYP24A1, CYP27B1, CYP2W1, DCBLD2, DCN, DDX54, DERL3, DGAT2, DHPS, DLG1, DLG4, DNM2, DPYSL3, DUOX1, EDNRB, EEF1A2, EGR2, EIF4A2, ELAC2, EPS15, ERO1B, ESRRB, EZH2, FBXO31, FBXO5, FCHSD1, FDXR, FGB, FGF10, FGF14, FGF20, FGF23, FGF4, FGFR1, FKBP1B, FKBP2, FLT4, FNBP1L, FOSL1, FOXC1, FOXF1, FOXJ2, FUT4, GATA3, GDPD3, GFI1, GLI2, GP1BA, GRHL3, GRIK1, GTF3C4, HAND1, HCN2, HDAC3, HERPUD1, HEYL, HIP1R, HNRNPU, HSP90AA1, ICAM1, IER3IP1, IFNA5, IGF1, IL12RB1, IL1R1, IL6, INHBB, INPP5K, ITCH, ITGB1BP1, KAT2B, KCNJ13, KDM2B, KIF3A, KIFAP3, KLHL20, L2HGDH, LDB3, LILRA1, LIPE, LPL, LSM4, LYZL2, MAN2B1, MAP2K6, MAPK3, MAPK8IP2, MAPRE1, MCM2, MED31, MEF2C, MEGF10, MGST1, MLH1, MLXIPL, MMP24, MMP8, MRC2, MRE11, MRPL9, MYBPC3, MYBPH, MYL2, NANOS3, NEUROD1, NOTCH1, NPHP3, NR1H3, NR5A2, NSD1, NSF, NSFL1C, NTRK3, OR5I1, OXT, P2RX1, PARD6A, PARK7, PAX6, PAX7, PCSK5, PDE2A, PDE3A, PDGFB, PHGDH, PHOX2B, PI4K2B, PICALM, PIGV, PLEK, POLR2B, POLR2C, POLR2E, PPIL2, PPP1R12B, PPP2R3A, PPP5C, PPT1, PRKAA1, PRLR, PRM1, PRM3, PRPF19, PSMC4, PTGDS, PTH, PTK2B, PTPRC, PYCARD, RAB27B, RAB3A, RAB7A, RABEP1, RAPGEF1, RAPGEF2, RARG, RC3H2, RDX, RNF14, RNF166, RNF32, RNMT, RPS15, RTN4R, SALL1, SAPCD2, SARS2, SEC24B, SF3B2, SGTA, SH3BP1, SIRT1, SIX1, SLC12A7, SLC1A5, SLC22A5, SLC26A7, SLC39A6, SLC41A2, SLC44A2, SLC46A1, SLC9A3, SLCO1A2, SLCO1C1, SMARCD2, SMPD3, SNRNP70, SNRPD3, SNU13, SNX1, SNX3, SRGN, ST3GAL5, ST6GALNAC1, STARD9, STAT1, STON1-GTF2A1L, TAOK3, TBX5, TBXAS1, TCP1, TDP1, TERT, TGFB1, THY1, TIMM10, TIMM50, TMED2, TNFAIP3, TNFRSF1A, TNP2, TPH1, TPM3, TRAF2, TRIO, TRIOBP, TRIP4, TRMT112, TSG101, TYRO3, UBA6, UBAC2, UBASH3B, UFD1, USH1G, USP28, USP6, VAX2, VCL, VDR, WASF3, WIPI1, WNT5A, WNT7B, WNT8A, XBP1, YBX3, ZC3H13, ZEB1, ZFPM1, ZMYND8, ZP4

Column: NIHMS1554664-supplement-Sup_DataSet_6.xlsx-GO_Astro_MS-Unnamed_15
Genes (311): AASS, ABCA7, ABHD5, ABR, ACVR1, ADAM11, ADRA1A, ADRB1, AGAP2, AGO2, ALKBH1, ALKBH5, ALKBH7, AP1B1, AP4E1, ARFGAP1, ARHGAP25, ARHGEF1, ASAP1, ASXL1, ATP6V0D1, AURKA, B9D2, BCL10, BCL2L11, BIRC2, BIRC3, BMPR1A, BTBD2, CACNG4, CALCA, CASP8, CASR, CAV1, CBLB, CCDC88C, CCL1, CCR2, CCRL2, CCT2, CD244, CD59, CD9, CDH1, CDH23, CDK5R1, CDKL1, CDKN1A, CELSR1, CENPK, CHD4, CLIP2, CNOT1, CNOT12, CNOT4, CPAP, CRH, CSF2RB, CSK, CTDP1, CTNS, CYFIP2, DCN, DDAH1, DENND4C, DIAPH1, DNAH9, DNAI3, DNAJC15, DOCK4, DSP, DUOX2, DYNC1I1, EFHC1, EIF1AD, ELOVL1, EPHX2, EPS15, ESPNL, ESRRB, FANCI, FBXO31, FCGR2B, FGF20, FGFR1, FGFR2, FLOT2, FLRT3, FMO2, FOSL1, FOXO1, FPGT, FUZ, GALNTL6, GARS1, GATA3, GFI1, GPR161, GRIK2, GRM6, GSK3A, GSX2, HES1, HGF, HSP90AA1, HYAL2, IFNA16, IFNG, IFT52, IL6, IL7, ILDR1, IMPDH1, ITGA4, ITGB3, ITPR2, KAT2A, KCNAB2, KCNJ8, KDM2B, KIFAP3, KMT2A, KPTN, LIF, LPCAT2, LRP4, LRP6, LSM11, MAN1A1, MAN2B1, MAP3K20, MED28, MEF2C, MFNG, MIA2, MIP, MMP2, MPO, MRNIP, MRPL49, MTIF3, MYBPC3, MYC, MYH7B, MYRF, NANOS2, NAV2, NCAPH2, NCBP2, NCOA1, NCOA3, NECTIN1, NEDD4L, NFATC2, NFE2L1, NFE2L2, NKX3-1, NME5, NOP56, NOTCH1, NPEPPS, NR1D1, NR1H2, NRXN3, NTSR1, NUB1, NUDC, OAZ3, OBSL1, OGDH, OR5AU1, OS9, PAEP, PARD6A, PDCL3, PDE2A, PDE7A, PDSS2, PEPD, PEX12, PF4V1, PI3, PIGB, PIK3CB, PIK3R2, PLA2G15, PLA2G3, PLXNB1, POLQ, POLR2C, POLR2E, POLR2F, POU2F2, PPARG, PPIL2, PPP2CA, PPP2R2C, PPP2R5C, PPP3CB, PPP5C, PRDM1, PRDM12, PRDM16, PRDX1, PRKAA1, PRKAR1A, PRKCZ, PRM3, PSEN1, PTEN, PTPN23, RAB21, RAB38, RAB3A, RAB7A, RABEP1, RAD1, RAD51C, RBBP8, RBPJ, RDX, REL, RELA, RHBG, RIPK2, RNF125, RNF31, RPL24, RPL5, RREB1, RTN4R, SCNN1A, SEMG2, SFRP1, SH3BP2, SHH, SHMT1, SIRT1, SLC10A4, SLC12A4, SLC17A7, SLC18A1, SLC1A3, SLC2A5, SLC39A3, SLC40A1, SLC6A4, SLC8A1, SLC8B1, SLC9A1, SMAD3, SMARCE1, SMPD3, SNAP23, SNRNP70, SNU13, SPACA7, SPDL1, SPIDR, SPPL3, SREBF1, ST6GALNAC2, STK11, SYT10, SYT13, TANK, TCP1, TEAD3, TERT, TFAP2A, TFCP2L1, TFR2, TGFB1, TGFB2, THBS1, TIMM29, TLN1, TMEM161A, TNFAIP3, TNP2, TOMM34, TOP1, TOP2A, TOP3A, TP63, TRAF5, TRIM28, TRIM37, TRIM6, TRMT112, TSPAN9, TSPO2, TUBG2, TYR, UBR2, VDR, VPS26A, VPS51, VSIR, VTN, WNK1, WNT2, WNT5A, WNT7B, XBP1, XRCC5, YBX1, ZBTB7B, ZEB1, ZFYVE28, ZRANB3

Column: NIHMS1554664-supplement-Sup_DataSet_6.xlsx-GO_Astro_MS-Unnamed_16
Genes (297): ABCC9, ACVR1, ACVR1C, ADGRB1, AGPAT4, AKAP9, ALDH3A1, ANO1, AP1B1, AP2S1, AP3D1, AP5M1, APOBEC3F, ARAP2, ARHGAP18, BACH2, BAMBI, BCL10, BCL2L11, BFAR, BLMH, BMP4, BMPR1A, BRCA1, BUD31, C1QTNF6, CAMTA1, CASP3, CCBE1, CCDC62, CCR2, CCR7, CCT2, CCZ1, CD74, CD80, CD81, CDH1, CDK4, CDK5R1, CDKN2C, CEACAM5, CENPQ, CGB2, CHD1, CHKB, CHMP6, CHRM4, CLEC16A, CNOT1, CNOT7, COG5, CORIN, CPA4, CPB2, CPPED1, CPSF4, CREB3L1, CRH, CST3, CSTL1, CTSC, CTSL, CYP1A1, CYP2D6, CYP4F11, DBH, DCHS1, DCN, DCUN1D3, DEFB127, DERL2, DNAAF1, DNAJB11, DNM2, DNMT3B, DOCK2, DOCK3, DPEP1, DRD2, DSP, EDN2, EFR3B, EGF, EHD3, EMILIN1, ENTPD4, EPHA4, EPPIN, EPS15, ERBB3, ERBIN, ERCC2, ERRFI1, EXOSC10, F3, F7, FBLIM1, FBXO7, FFAR2, FGF20, FGF8, FGG, FOXF1, FOXO1, FRRS1L, FRS3, GALNT16, GHRHR, GLI2, GREM1, GRPEL1, GTSE1, HACE1, HCN4, HDAC7, HES1, HES3, HIF1A, HJURP, HOXB2, HOXB3, HSD3B7, HSF2, HSP90AA1, HSPA4, HYAL2, ID2, ID3, IFNK, IFT20, IL2RB, IL7, IQGAP2, IRS2, JADE1, KARS1, KAT5, KCNA5, KCNJ2, KDM4C, KLC2, LARS2, LDLR, LIG4, LIPA, LMAN1, LRP2, LYZL4, MACF1, MAN2A1, MAPK3, MAVS, MED20, MKS1, MMP24, MND1, MPP2, MRPL52, MSH2, MTMR9, MUL1, MYH7, MYL3, NAPA, NCKAP1, NFE2, NFE2L2, NKD1, NKX3-1, NOS2, NPR2, NR1D1, NR1H2, NR2E1, NR2F2, NR3C1, NRP1, NSUN2, NUAK1, NUS1, OR9K2, PACSIN3, PAEP, PAN3, PDE4B, PDE5A, PDGFB, PF4V1, PHF5A, PIAS1, PIK3C3, PIK3CA, PITX2, PKD2, PKD2L2, PLAUR, PLCG1, PLEK, POLR2C, POLR2F, POU4F3, PPARGC1A, PPM1A, PPP2R1A, PRDX6, PRF1, PRG3, PRKAA1, PRSS37, PSEN1, PSMC4, PTGES3L-AARSD1, PTK2B, PTPN23, PUM1, RAB39A, RAD21, RAPGEF2, RARG, RASGRF1, RB1CC1, RDX, RIOK3, RNF14, RO60, RP1, RPL5, RPS8, RSAD2, RTN4R, SALL1, SALL4, SART3, SEC24D, SEMG1, SFRP1, SHH, SIX1, SLAIN2, SLC10A1, SLC10A6, SLC11A2, SLC12A5, SLC14A1, SLC39A8, SLC44A5, SLC6A4, SLC7A14, SMAD6, SNAP23, SNX6, SOS1, SPAG6, SPAST, SPI1, SPO11, SQLE, ST3GAL5, ST6GAL1, ST6GALNAC5, STC1, STIP1, STMN2, TANC1, TAOK2, TBC1D20, TBC1D32, TBPL1, TERT, TFAP4, TGFB1, TGFBR3, TIGAR, TNC, TNFRSF1A, TOP1, TP63, TPR, TRAF2, TRAF5, TRPM2, TUBA1B, TUFM, TXK, TYMP, UCHL5, VAMP3, WBP11, WDR20, WIPI1, WNT1, WNT2, WNT5A, ZBTB1, ZNF207, ZNF516

Column: NIHMS1554664-supplement-Sup_DataSet_6.xlsx-GO_Astro_MS-Unnamed_17
Genes (290): ABCA7, ABHD4, ADH5, AHNAK, AIFM2, AJUBA, AKR1C1, ALDOA, ALKBH1, AMER2, ANO3, AOPEP, APBA2, AQP10, AQP9, ARFGEF1, ATF2, ATP1A3, ATP1B2, ATP1B3, ATP6V0A2, ATP8B3, ATP9A, AXL, B4GALT1, B9D1, BCL10, BID, BIRC2, BIRC5, BMAL2, BMP4, BMPR1A, C7, CAB39, CAMK2G, CAMSAP2, CARMIL2, CAVIN2, CD44, CD86, CDC20, CDC6, CDH17, CDHR2, CDK4, CDKN1A, CENPF, CFAP221, CFHR2, CISD1, CNOT11, COBL, COG7, CPM, CPNE5, CPS1, CRP, CSRP3, CUL3, CXCR4, CXXC1, CYB5R3, CYP1A2, CYP27B1, DCT, DDX11, DDX5, DHCR24, DHRS9, DHX15, DIAPH1, DMC1, DOCK3, DOCK5, DYRK1B, EDEM1, EEF1D, EGF, EIF2AK4, EPHA4, EPHX2, EPO, EPX, ESR1, ESRRB, EZR, F2RL3, FBL, FBN2, FBXO7, FCRL5, FGB, FGF4, FGF5, FGFR3, FMO3, FOSL1, FOXP1, FSHB, FSHR, GAB1, GABARAPL2, GAL3ST1, GDI2, GFI1, GFRA2, GLI1, GLI3, GLT8D2, GOSR2, GRAMD4, GREM1, GRINA, HARS2, HDAC1, HES1, HES5, HIF1A, HLTF, HMGA2, HOXB1, HOXB2, HSP90AB1, HSPA5, HYAL2, ICAM1, IFT20, IFT52, IKBKB, IL12RB1, IL21R, INTS9, ITGA4, ITGA8, ITGB3, JADE2, KARS1, KAT2A, KAT5, KCNA2, KCNQ1, KDM3A, KLHDC3, KLHL20, KLK14, KPTN, LAMA5, LDLR, LGMN, LHB, LIF, LPL, LRAT, LRP2, LYZ, MED18, MIB1, MIS18BP1, MMP20, MMP9, MPL, MRPL42, MTMR9, MVP, MYCN, MYH6, NCAPD2, NECAP1, NOC2L, NOP53, NPC1L1, NPHP1, NR1H2, NR1H4, NRIP1, NRXN2, NSUN2, NUDT16, OAZ2, OR8B12, OTUD6B, P2RY1, PAK1, PARK7, PCM1, PDE10A, PDE9A, PDLIM4, PEX7, PGLYRP3, PICK1, PIK3C3, PIK3R2, PIP5K1C, PLG, PMEPA1, POFUT1, POLD1, POLR2C, POLR2I, PPARG, PPP1R12A, PPP1R15A, PPP2R1A, PPP2R5C, PPP3CB, PRDM12, PRDX6, PRKCZ, PSEN1, PSMC4, PTGER4, PTK2B, RAB27B, RAB3A, RAB4A, RAC2, RAMP3, RARA, RASSF8, RBPJ, RC3H1, RELA, RHCG, RHOA, RNF125, RNF19A, RRAGD, RUVBL1, SEC13, SEC24B, SEC31B, SEMA3C, SFRP1, SFRP2, SH2D2A, SH3BP1, SLC30A3, SLC39A1, SLC39A5, SLC51A, SLC6A3, SMAD7, SMARCD3, SMG5, SMO, SNRNP70, SNRPB, SNX5, SPDL1, SPI1, SQSTM1, SRSF6, SUN2, TAOK2, TBC1D5, TBX20, TCF15, TFAP4, TGFB1, TJP1, TLR4, TNFAIP3, TNFRSF11A, TNFRSF9, TOMM22, TP53INP2, TP63, TP73, TRPM2, TTBK2, TUFM, UBQLN1, UFL1, UGDH, VAMP3, VASP, VIL1, VIM, WASF3, WDR19, WHRN, WNT5A, XCL2, XRCC2, YY1, ZC3H12A, ZEB1, ZGPAT

Column: NIHMS1554664-supplement-Sup_DataSet_6.xlsx-GO_Astro_MS-Unnamed_18
Genes (287): ABCC2, ABCC3, ACVR1, ACVR2A, ADAM28, ADARB1, ADM, AKR1B1, AKR1C3, ANLN, ANO1, APBA1, APH1A, APLNR, APOB, AQP5, ARCN1, ARHGEF7, ARRB2, ATG16L1, ATP1A2, ATP2C1, ATP7B, BAX, BCL2L1, BCR, BTG2, C1QBP, C1QL1, C9, CACNA1S, CALCA, CAMK2D, CAP1, CAPG, CAT, CBX5, CCL11, CCL22, CCNB1IP1, CCR2, CD44, CD84, CDC37, CDC7, CDH17, CDK5R1, CDK5RAP3, CDK8, CDKN2D, CELSR1, CEP43, CHD4, CHI3L1, CIB2, CLTCL1, CNGB1, CNN2, CNOT4, CORO1A, CPA3, CPO, CTNNB1, CTSC, CUL3, CXCL3, CXCR4, CYP20A1, DENND4C, DHCR24, DLL1, DLL4, DNAJC28, DOCK2, DONSON, DROSHA, EDEM3, EFS, EGR2, ELOVL5, ELP1, EMX1, ERCC2, ETS1, F12, FABP3, FAM170B, FBLN5, FBXO31, FGF1, FGF10, FGF18, FGF8, FGFR3, FLT4, FMN2, FNIP1, FOSL1, FOXO1, FSTL4, FTSJ3, FXYD2, GDAP1, GDPD3, GFI1, GHRHR, GIPC1, GPRC5A, GRIK5, GSK3B, GSTP1, GTF2H1, HACD3, HAUS2, HAX1, HEG1, HIP1R, HNF4A, HSF4, HSH2D, HSP90AA1, ICAM1, ID2, IFNB1, IFT20, IFT88, IGSF9B, IK, IL10RA, IL13, IL6ST, INTS10, INTU, IRAK2, JADE1, KAT2A, KAT6A, KCNA10, KDM5B, KIF3B, KNL1, KNSTRN, LEF1, LIG4, LRP5, LTBP4, LYPLA1, MACF1, MAN2B1, MAP4, MAPK14, MCOLN3, MED28, MGST1, MLH1, MMP27, MRPL38, MYL4, MYO1C, NAMPT, NCOR2, NDFIP1, NDUFA9, NDUFS1, NECTIN2, NEDD4, NFE2L3, NODAL, NOP10, NPPC, NPTN, NR1H2, NR2E1, NR5A2, NTHL1, NUB1, NUP58, OBP2B, OGDH, OS9, OSBPL2, P2RX3, PAN3, PDE2A, PDE4D, PDE7A, PDGFB, PDIA4, PEAR1, PEX5L, PFN1, PGLYRP2, PHACTR3, PIK3CA, PINX1, PIP5K1C, PNPLA5, POU3F1, PPARG, PPARGC1A, PPP2CB, PPP2R3C, PRKAA1, PRKCZ, PSEN1, PTK2B, PTPN22, RAB15, RABL2B, RAC2, RAD51C, RARA, RASGRF1, RELA, REST, RETSAT, RNF125, RNF31, RNF4, ROCK1, SAR1A, SCAF11, SCN1B, SCN2A, SEC23A, SEMG1, SERPINE1, SERPINE2, SF3A2, SFRP1, SFRP2, SHANK2, SHH, SIPA1, SLAMF1, SLC12A9, SLC18A1, SLC25A23, SLC25A4, SLC30A5, SLC39A6, SLC51B, SLC6A3, SLC9A1, SNRPB2, SNX33, SNX6, SOBP, SOD1, SOX9, SPDL1, SPR, SRC, SREBF1, STAT1, STUB1, STYK1, SULT1A2, TAOK2, TARS1, TBC1D30, TBX6, TEX101, TGFA, THBS3, TMED10, TMED2, TNIP1, TRIOBP, TTC21B, UBAC2, UBE2B, UBQLN1, UGGT1, UGGT2, USP16, VAMP3, VANGL2, VCL, WAPL, WBP2, WWTR1, XRCC3, YIPF1, YOD1, ZBTB17, ZNF496

Column: NIHMS1554664-supplement-Sup_DataSet_6.xlsx-GO_Astro_MS-Unnamed_19
Genes (273): ACER3, ACSS1, ADM, AGBL3, AKAP13, AKIRIN2, AKR1B10, AKR1C4, ALAS1, ALOX5, AP5M1, APOC1, AQP7, ARFGEF1, ARHGAP31, ARHGEF1, ARID5A, ARRB2, ATG16L1, ATMIN, ATP6V0A1, ATXN1, AZIN2, B4GALNT1, BABAM2, BAX, BHLHE41, BLNK, BMP2, BRAF, BRSK1, BUD31, CAMSAP1, CASR, CAV2, CCL11, CCL17, CCL7, CCRL2, CCT7, CCT8, CD2, CD36, CD44, CD59, CDC37, CDK4, CDKN1C, CENPO, CHRD, CLU, CNGA3, CNGB1, CNOT10, COG8, COL6A1, COPS5, CORIN, CR2, CRH, CRYAB, CUL3, CUL7, CYFIP2, CYP3A5, DAOA, DBH, DHRS4, DHX58, DIAPH1, DMPK, DNAJC9, DOC2A, DPYSL3, DUSP15, DYRK3, EDNRB, ELMO3, EPB41L3, EPN2, ESR2, EVI5, EXT2, EZR, FBXO7, FGF10, FGF22, FGF23, FGFRL1, FGG, FMO2, FNIP1, FOXB1, FOXF1, FOXP1, FRZB, FURIN, FZD1, FZD5, GAB1, GABRA1, GGA1, GHR, GLI1, GLI3, GLIPR2, GNAO1, GOPC, GPR65, GSDME, GTF2H3, H3-3B, HAO2, HAVCR2, HCN2, HCN4, HDAC4, HOXA9, HSP90AB1, IFNA6, IFNE, IFT20, IFT54, ITGAM, ITGB5, ITPKA, ITPR2, JADE2, KAT5, KCNC2, KDM3B, KIF1B, KIF20B, KIF3B, KMT2A, KPNA2, LEF1, LETMD1, LGALS3, LIMD1, LPCAT2, LPL, LSM5, LTBR, MADD, MAK, MAN1C1, MANBA, MAP2, MAP3K5, MAPK1, MBOAT7, MCM6, MED10, MED28, METTL16, MIB1, MPV17L2, MSX2, MYO1C, MYO7A, MYOM3, NAGPA, NEDD4, NFATC3, NGF, NKX2-5, NKX3-1, NME8, NOS3, NOTCH2, NPHP1, NPTN, NR3C1, NSFL1C, OR8I2, PARP9, PCDHB4, PDE3A, PEX16, PGLYRP4, PHF23, PHOSPHO1, PICALM, PICK1, PIK3R2, PKD2, PLA2G12A, PLCG1, PLXNA4, PML, PNPLA3, POLR2I, POU4F3, PPARD, PPARG, PPM1F, PPP1R9B, PPP2CA, PPP2R1A, PPP2R5A, PRDM1, PRDM16, PREX1, PRKAR2A, PRKDC, PSMC3IP, PTPN1, PTPN22, RAB27B, RAC1, RAD21L1, RALBP1, RAMP3, RANGRF, RAPSN, RARS1, RDX, REC8, RELA, REV3L, RIOK3, RNF14, RNF167, RPS6KB1, RPS8, RUVBL2, SEC24C, SERPINE2, SH3GL2, SIX1, SLC12A8, SLC39A11, SLC39A3, SLC39A4, SLCO1B3, SLK, SMCR8, SMPD3, SNX27, SPTBN4, STK10, STK3, STX1A, SUPT16H, SYT4, TAF2, TGFB1, TLR3, TNFAIP3, TNK2, TP73, TPR, TRAP1, TRIB2, TRPM3, TRPM5, TRPM8, UBQLN1, UBR2, URI1, UTP6, VAX1, VPS25, WBP11, WBP2, WBP4, WNT3, WNT7B, WNT9B, YIPF1, ZMYND11, ZNF205
